Paper: PMC8225388
Gene lists read by software from the paper's tables and supplementary files (Rummagene). Names were converted to human gene symbols, whatever the organism studied; row order is not kept.

Column: elife-66501-supp1.docx-0-Unnamed_0
Caption: Sequences of the primers used for PCR
Genes (5): HAVCR2, TRIM47, G3BP1, GAPDH, TIA1
